Gene lists read by software from the paper's tables and supplementary files (Rummagene). Names were converted to human gene symbols, whatever the organism studied; row order is not kept.

Genes (13): CCL2 CCL7 CXCL10 CXCL5 FGF1 FGF2 HGF IL10 IL6 LIF PGF SPP1 TNFRSF11B
Column: jcm-09-01175.nxml--Cytokines_from_Cluster_2
Caption: (Figure 5C) indicated that they had a similar contribution in HH and Hema samples. **Table 3**  Statistical significance and effect of cytokines from multiplex ELISA assay (cluster #2 and cluster #3) contributing the most to the variance observed between HH-# versus Hema-# patientsAngiopoietin-2Cathepsin DENA-78Eotaxin-3FGF-1FGF-2GRO panHGFIL-10IL-16IL-6IL-8IP-10LIFMCP-1MCP-3MyeloperoxidaseOPGOPNPAI-1 (total)PLGFTGF-B3VEGF-A

Paper: PMC7231246
